Gene lists read by software from the paper's tables and supplementary files (Rummagene). Names were converted to human gene symbols, whatever the organism studied; row order is not kept.

Genes (14): ZGPAT ZMAT3 XPNPEP2 DDX27 NELFCD DDB2 FAS ACOT8 MDM2 HSPA4L SPATA18 RAB27B PLCG1 SCAMP5
Column: 41389_2019_141_MOESM1_ESM.docx-2-Symbol
Caption: novel to CRC (according to the IARC TP53 Database in April 2016; Supplementary Table **S1**)  Supplementary Information

Paper: PMC6520361
